Paper: PMC11652900
Source: Rummagene, which extracts columns of genes from supplementary tables. Genes are given as human symbols even where the study used another organism, and not in the table's order.

Column: main.nxml-Table_2-Name
Genes (20): JAK3 PIK3CG AKT2 CXCR2 AGTR2 MET PLAU STAT1 BCL2 FYN ICAM1 SSTR3 IGF1R DRD2 MAOB CDC42 PLG CD38 SSTR2 NPY2R

Column: main.nxml-Table_4-Protein; main.nxml-Table_5-Protein
Genes (5): MET IGF1R PLAU BCL2 ICAM1

Column: mmc1.xlsx-Table_S3-Unnamed_2
Genes (63): PIK3CG ICAM1 HCRTR2 BCL2 PDE3A NOS1 SSTR3 GABRA2 FYN GLRA1 MET SRD5A1 FDFT1 MAOB SSTR2 WEE1 DHODH IGF1R MTNR1B LIPE ADORA3 AKT2 CDC25C CDC42 CCNB2 AGTR2 CXCR4 CA6 TBXA2R DRD2 CA1 CA2 HRH1 CD38 PDE2A CYP1A2 MAPKAPK2 P2RX7 CHRM3 PLAU ROCK1 GABRG2 HTR1E MC5R STAT1 SCN4A ACHE JAK3 CA12 NPC1 DHFR HTR5A TGM2 SRD5A2 PTGDR HTR4 ADORA1 PLG HTR7 NPY2R HRH2 PTGER3 BRS3

Column: mmc1.xlsx-Top_20_hub_genes-Column2
Genes (20): STAT1 CD38 PLAU AKT2 MET FYN SSTR3 SSTR2 CXCR4 BCL2 AGTR2 MAOB JAK3 IGF1R PIK3CG NPY2R DRD2 ICAM1 PLG CDC42
